Paper: PMC9708465
Source: Rummagene, which extracts columns of genes from supplementary tables. Genes are given as human symbols even where the study used another organism, and not in the table's order.

Column: atm-10-21-1155.nxml--Gene
Caption: and eight in introns. The genotype information for all candidate SNPs is summarized in **Table 1**  SNPs informationDetected in this studyNR3C1FKBP5HSP90AA1MDR1p.Ser893ThrCYP3A4CYP3A5
Genes (5): NR3C1, HSP90AA1, CYP3A4, FKBP5, CYP3A5
